Source: Rummagene, which extracts columns of genes from supplementary tables. Genes are given as human symbols even where the study used another organism, and not in the table's order.

Genes (12): ABCC2, ABCG5, ACSM2A, ACY1, AFMID, ALOX15, AOX1, BHMT, PAOX, PCSK9, PLG, UPB1
Column: main.nxml--Gene
Caption: other associations (AOX1 and ALOX15) that were reported in the Human Metabolite database (HMDB, **Table 1**)  Twelve showcase pPCV and mPCV associationsMetabolomicsPCSK9BHMTaSLC6A12CBSSLC6A5ACY1PLGACSM2AABCG5ABCC2PAOXAFMIDUPB1ALOX15AOX1

Genes (932): A2ML1, A4GALT, AADAT, ABCA1, ABCA7, ABCC1, ABCC2, ABCC3, ABCC4, ABCC8, ABCG2, ABCG5, ABCG8, ABHD12, ABHD2, ABHD3, ABO, ABRAXAS1, ACAD8, ACADM, ACADS, ACADVL, ACAP2, ACMSD, ACOT1, ACOT2, ACOT4, ACOT6, ACOT7, ACOX1, ACSF3, ACSM1, ACSM2A, ACSM2B, ACSM3, ACSM5, ACSM6, ACTL7A, ACTL7B, ACTRT3, ACY1, ACY3, ADA, ADD3, ADGRL3, ADH1A, ADH1B, ADH1C, ADH4, ADH5, ADH6, ADH7, ADSL, AFG2A, AFG2B, AFMID, AGA, AGMAT, AGPAT1, AGPAT2, AGPAT3, AGXT2, AHR, AKAP13, AKR1A1, AKR1C1, AKR1C2, AKR1C3, AKR1C4, AKR1C8, AKR1D1, ALDH18A1, ALDH1A2, ALDH1B1, ALDH1L1, ALDH4A1, ALDH7A1, ALG1, ALMS1, ALOX15B, ALOX5, ALPL, ALX3, AMDHD1, AMPD2, ANGPTL3, ANGPTL8, ANK3, ANKH, ANKRD33, ANKRD50, ANKS1B, ANO5, ANPEP, ANXA1, ANXA3, AOC1, AOX1, APOA1, APOA4, APOA5, APOB, APOC1, APOC2, APOC3, APOC4, APOE, AQP10, ARG1, ARHGAP20, ARID5B, ARL8B, ARSA, ARSB, ARSD, ARSL, ASB9, ASCL2, ASPG, ASRGL1, ASS1, ATIC, ATP10D, ATP13A5, ATP2B2, ATP5MC2, ATP9B, B3GALT2, B4GALT6, BANK1, BBOX1, BCAT1, BCAT2, BCO1, BEND7, BHMT, BHMT2, BLOC1S6, BNIP3, BST1, BTBD3, BTG1, BUD13, C1orf141, C4orf33, C7orf33, CA10, CA5A, CA8, CABP1, CABP5, CADM2, CASP9, CBS, CCDC57, CCDC6, CCL14, CCNJL, CD207, CD302, CDA, CDC42BPG, CDCP1, CDKN3, CDO1, CEP83, CEP89, CERS1, CERS4, CERS5, CETP, CHI3L1, CHIA, CHKA, CHST9, CIMAP1B, CKAP5, CLDN1, CLDN18, CLEC1A, CLRN2, CLRN3, CMTM7, CNTN4, CNTN6, COA6, COL22A1, COL5A1, COMT, COPS4, COQ8A, COXFA4L3, CPEB4, CPS1, CPT1A, CPT2, CRAT, CREB3L1, CRMP1, CRYBB1, CRYL1, CSAD, CSF3R, CSMD3, CTH, CTNNA3, CUL1, CYB5R2, CYLD, CYP17A1, CYP1A2, CYP26B1, CYP27A1, CYP2A6, CYP2C18, CYP2C19, CYP2C8, CYP2C9, CYP2D6, CYP2E1, CYP3A4, CYP3A43, CYP3A5, CYP3A7, CYP3A7-CYP3A51P, CYP4A11, CYP4F2, CYP7A1, CYP7B1, CYRIB, D2HGDH, DACH1, DARS1, DBF4, DBH, DCAF4, DCDC1, DCTD, DCXR, DDAH1, DDC, DDI1, DDI2, DDX1, DEGS1, DERL1, DGAT2, DGCR6, DGLUCY, DHDH, DHTKD1, DHX35, DIAPH3, DIO1, DIO2, DIO3, DISC1, DKK1, DLL4, DMAC1, DMBX1, DMGDH, DMRT3, DMXL1, DNAH11, DNER, DOCK6, DOCK7, DOK2, DPEP1, DPF3, DPYD, DPYS, DPYSL3, DPYSL4, DRC8, DUSP26, DYNLT2, E2F3, EBAG9, EBNA1BP2, ECHDC1, ECHS1, ECI1, ECI2, ECPAS, EDEM3, EDN3, EEF1A2, EHD3, EIF2A, EIF4E3, EIF4EBP3, ELOVL2, ELOVL5, ELOVL6, ELOVL7, ELP2, EMB, ENOSF1, ENPEP, ENPP6, ERBB4, ERCC5, ERICH1, ESS2, ETFA, ETFDH, EXOC6B, F12, F2RL3, FAAH, FABP4, FADS1, FADS2, FAM184A, FAM222A, FAM53B, FAM9B, FARSB, FBN3, FBXL20, FBXL4, FBXO15, FCRL6, FDFT1, FDX1, FFAR2, FGF9, FGGY, FMO1, FMO2, FMO3, FMO4, FMR1NB, FNBP4, FNDC4, FOLH1, FOXC2, FOXG1, FOXN3, FOXP1, FOXP4, FSCB, FSHB, FTCD, FTHL17, FUT4, GADL1, GALC, GALNT7, GAMT, GATM, GBA3, GBP1, GBP2, GCDH, GCH1, GCK, GCKR, GCLM, GCSH, GDAP2, GDF5, GDPD1, GFUS, GGH, GGT1, GHSR, GK2, GLDC, GLI3, GLIS3, GLRX, GLS2, GLTPD2, GLYAT, GMPR, GMPS, GNMT, GNPTAB, GOLT1A, GOT2, GPCPD1, GPR15LG, GPT, GRAMD2B, GRID2, GRIN2A, GSTM2, GSTZ1, GTF2H1, GTF3C2, HACL1, HADHA, HADHB, HAL, HAO2, HAPLN4, HBP1, HDAC10, HDAC2, HDAC6, HIBCH, HLF, HMGCR, HMGCS2, HNMT, HOMER1, HOXA13, HPD, HPS5, HSD17B10, HSD17B2, HSD3B7, HSPA4, HYKK, ID4, IDO1, IFT54, IGF2R, IGFBP5, IKZF2, INPP4B, IPMK, IQSEC3, IRS1, ISYNA1, ITGA1, ITGBL1, ITPR1, IVD, JAZF1, JPT1, KCNAB2, KCNH5, KCNJ16, KCNJ2, KCNMB4, KCNV1, KCNV2, KDM4C, KHDC1, KIAA0586, KIF18A, KIF26B, KLC2, KLHDC7B, KLHL27, KLKB1, KMO, KNG1, KYAT1, KYAT3, KYNU, L1TD1, L2HGDH, LACTB, LAMA2, LANCL1, LCT, LDHA, LDLR, LGSN, LHFPL2, LHX3, LIN28B, LIPC, LIPG, LOXL4, LPCAT3, LPCAT4, LPL, LRP8, LRR1, LRRC8B, LRRCC1, LRRTM1, LUM, LYZL1, MAJIN, MAK16, MAP3K15, MAP3K9, MAST2, MBL2, MBOAT7, MC4R, MCCC1, MCPH1, METTL22, MEX3C, MFHAS1, MFSD2A, MGAM, MGST3, MIP, MLEC, MLXIPL, MMP21, MOCOS, MOCS1, MOGAT2, MROH9, MRPL19, MRPS9, MRTFB, MS4A14, MSGN1, MSRA, MSX2, MTNR1B, MTRR, MVK, MYL3, MYOM2, MYRF, N4BP1, NAAA, NAALAD2, NACA2, NADK2, NAGS, NAP1L3, NARS2, NASP, NAT16, NAT2, NAT8, NCAM2, NCAPH2, NCOR1, NDFIP2, NDUFA10, NEFM, NEIL3, NEK6, NHP2, NIPSNAP3A, NIT2, NKX2-4, NOVA1, NOX3, NPIPB7, NPL, NPRL3, NR2F2, NR5A1, NRG3, NRK, NRN1, NSG2, NT5C, NT5C3A, NT5E, NTS, NUCKS1, OAT, OLFML1, OPLAH, OR11L1, OR13D1, OR1B1, OR2AG1, OR4C13, OR8B4, OR9Q1, ORMDL3, OVCH1, PACRGL, PACSIN1, PAH, PAOX, PAPLN, PAPPA, PAPSS2, PARP14, PARP15, PARP9, PCCA, PCDH9, PCK2, PCMT1, PCSK9, PDCD5, PDE10A, PDSS2, PDXDC1, PEMT, PEX5L, PFKFB3, PFKM, PHACTR1, PHF21A, PHF3, PHGDH, PHTF2, PHYHD1, PID1, PIK3CG, PIK3IP1, PIK3R3, PITPNA, PITRM1, PKD1L2, PKD2L1, PLA2G10, PLA2G15, PLCB1, PLCXD3, PM20D2, PNISR, PNLIPRP2, PNP, PNPLA7, POC5, POLE, POLR1F, POR, POTEB, PPDPF, PPDPFL, PPIF, PPM1K, PPP2R5C, PPRC1, PRKACG, PRODH, PRODH2, PRPF40A, PRSS12, PSD3, PSMA4, PSMD14, PSMD9, PSMG1, PSPH, PTER, PTPRK, PTRH1, PYCR3, PYROXD2, QPCT, RAB3GAP1, RAD18, RAD51AP2, RALB, RAP2B, RASGRP1, RBM43, RBMS2, RBP4, REC8, REG1A, RFC5, RFXAP, RGMA, RHOJ, RIN2, RIOK2, RIPOR3, RIT2, ROBO1, ROBO2, RPF2, RPS24, RPUSD4, RRN3, RTKN2, RTN4IP1, RTTN, RXRG, RYR2, S100A10, SALL1, SARDH, SASH1, SAT2, SCARB1, SCD, SCD5, SCIN, SCO2, SDCBP2, SDCCAG8, SEC14L2, SEL1L2, SELENOM, SEMA3E, SEMA6B, SENP3, SERPINA6, SERPINA7, SERPINB10, SERPINI2, SF3B2, SFI1, SFXN1, SGF29, SGMS2, SGO1, SGPP1, SH2B3, SHQ1, SI, SLAIN1, SLC10A1, SLC10A2, SLC13A1, SLC13A3, SLC13A5, SLC16A10, SLC16A12, SLC16A3, SLC16A9, SLC17A1, SLC17A3, SLC17A4, SLC1A4, SLC22A1, SLC22A10, SLC22A11, SLC22A16, SLC22A24, SLC22A25, SLC22A4, SLC22A5, SLC22A8, SLC22A9, SLC23A1, SLC23A2, SLC23A3, SLC25A19, SLC25A24, SLC25A26, SLC25A29, SLC25A45, SLC27A5, SLC28A1, SLC28A2, SLC29A2, SLC2A12, SLC2A9, SLC34A1, SLC35D2, SLC36A1, SLC36A2, SLC38A1, SLC38A3, SLC38A4, SLC39A8, SLC47A1, SLC51A, SLC52A1, SLC5A10, SLC5A11, SLC5A6, SLC5A9, SLC6A12, SLC6A13, SLC6A19, SLC6A20, SLC6A5, SLC7A11, SLC7A2, SLC7A5, SLC7A6, SLC7A7, SLC7A9, SLC8A3, SLCO1A2, SLCO1B1, SLCO1B3, SLF2, SLITRK3, SMAD3, SMAD4, SMC3, SNX19, SNX29, SNX9, SOAT1, SORD, SORT1, SPAG9, SPATA33, SPHK2, SPPL3, SPRYD4, SPTLC3, SRD5A2, SRSF12, ST3GAL4, ST3GAL5, ST6GALNAC1, ST6GALNAC2, STAMBP, STAT1, STMN2, STON2, STS, SUB1, SUCLA2, SUCLG2, SULT1A1, SULT1A2, SULT1A3, SULT1A4, SULT2A1, SUMO2, TAF4, TAFA4, TAP1, TAT, TBC1D13, TBC1D15, TBC1D19, TBC1D2B, TCF21, TCF23, TDO2, TET2, TEX261, TF, TFAM, TFAP2A, TFB1M, TGFB1I1, TGFBR2, TGIF1, TGM6, TH, THEM4, THEM5, TKT, TLR4, TM6SF2, TM9SF2, TMC4, TMCO5A, TMCO6, TMEM106C, TMEM158, TMEM235, TMEM258, TMEM268, TMEM86B, TMLHE, TMPRSS11D, TMPRSS11E, TMTC4, TMX3, TNC, TNFSF13B, TNFSF9, TOPORS, TPD52L3, TPRKB, TREML1, TREML4, TRIB1, TRIM48, TRIM49, TRIM58, TRIM71, TRIM77, TSNAX, TSPAN18, TSPAN19, TSPO, TTC12, TTC38, TTC39C, TTPA, TTR, TUSC1, TXNDC2, TYMP, UBAC2, UBE2E1, UBE2E2, UBQLN1, UBTFL1, UCHL3, UGT1A1, UGT1A10, UGT1A3, UGT1A4, UGT1A5, UGT1A6, UGT1A7, UGT1A8, UGT1A9, UGT2B15, UGT2B17, UGT3A1, UGT8, UMPS, UNC93A, UPB1, UPP1, UQCRC1, USP15, USP3, UTP18, VAX2, VDAC1, VEZF1, VPS37A, VRK1, VSTM2A, WNT4, WWOX, XPNPEP2, XPO7, YARS2, YTHDC2, ZCWPW1, ZDHHC19, ZFP36L1, ZFPM2, ZFYVE1, ZFYVE28, ZGRF1, ZKSCAN5, ZMAT3, ZNF229, ZNF385D, ZNF519, ZNF608, ZNF706, ZPR1
Column: mmc10.xlsx-mGWAS-Gene
Caption: in the GWAS catalog were fine mapped and manually curated to identify causal genes (**Table S9**)  Table S9. List of metabolite-gene associations from the mGWAS and the HMDB used to annotate the metabolite associations (mPCVs), related to Figure 3 and STAR Methods

Genes (45): ABCA7, ABCC2, ABCG5, ACSM2A, ACSM2B, ACY1, AFMID, AGXT2, ALMS1, BANK1, BHMT, CBS, CYP2A6, CYP4A11, DBH, DCXR, DMGDH, ELOVL2, FADS2, FMO3, GATM, GCKR, HYKK, IGF2R, KIF26B, NAT2, OR13D1, PAOX, PHYHD1, PKD1L2, SLC10A2, SLC22A16, SLC22A25, SLC6A12, SLC6A13, SLC7A2, SLC7A7, SLCO1B1, SLCO1B3, SORD, TTR, UGT1A10, UGT1A3, UMPS, UPB1
Column: mmc6.xlsx-Table_S5-Gene
Caption: 103 mPCVs for 65 metabolites associated with 59 variants (grouped in 88 variant-metabolite pairs, **Table S5**)  Table S5. Extreme metabolite-level variant associations for the metabolite/gene pairs reported in the mGWAS, related to Figure 3

Genes (9): ABHD2, APOC3, GPLD1, GPT, GSDMD, HBA1, HBB, SLC22A12, WDR90
Column: mmc7.xlsx-SKAT_on_lab_dats-Gene
Caption: burden test. Using SKAT, we detected 14 gene-laboratory phenotype associations and 121 gene-metabolite associations (**Table S6**)  Table S6. Gene-wide significant burden associations with metabolites, for an MAF <1%, related to STAR Methods

Genes (29): ABCC2, ABCG5, ABHD14A-ACY1, ACADSB, ACY1, ACY3, ADSL, AGXT2, AOX1, APOC3, ATIC, CD36, CTH, DMGDH, HAL, HBB, HYKK, NAT8, PAOX, PFKFB4, PHYHD1, PTER, SACK1G, SLC10A1, SLC22A12, SLC22A7, SLC28A1, SLC5A10, UPB1
Column: mmc7.xlsx-CMC_on_metabolites-Gene

Genes (66): ABCA13, ABCC2, ABCG5, ABHD14A-ACY1, ACADSB, ACY1, ACY3, ADSL, AGXT2, ALMS1, AOX1, APOC3, ATIC, BSN, CAMSAP2, CANX, CDAN1, CELSR3, CERS4, COL6A3, CTH, DDAH2, DMGDH, DNAJC21, DSTYK, EHD4, FAM135A, FANCD2OS, FRAS1, GADL1, GPRC5D, GTSE1, HAL, HAO2, HBB, HYKK, ITGAE, KYAT1, MAS1L, MPEG1, MRI1, NAALAD2, NAT8, NT5C, OR1J4, OR4D1, OR4D11, PFKFB4, PGM1, PHYHD1, PKDREJ, PTER, PWWP2A, R3HCC1L, RRP9, SACK1G, SLC22A12, SLC22A7, SLC28A1, SLC5A10, SLCO1B1, SORD, SULT1A1, TRRAP, UNC13C, ZMYND10
Column: mmc7.xlsx-SKAT_on_metabolites-Gene

Genes (61): ACY1, ADAMTS13, AFM, BCL6, C2, C3, C7, CD209, CD5L, CFHR5, COLEC12, CRELD1, CST2, CTSZ, CXCL6, DAPK2, DCTPP1, EFNB2, ENPP7, EPHA1, ERAP1, FAS, FCER2, FCN1, FCN3, FETUB, FGFR4, FN1, HGFAC, IDUA, IFNA10, IL18BP, IL1RN, IL33R, KNG1, LCN2, LILRB2, MMP7, PCSK9, PDCD1LG2, PLG, PPID, PPY, PROC, PRTN3, RET, SAA1, SCARF1, SELE, SELP, SEMA5A, SERPINA1, SERPINE1, SERPING1, SPINT1, SPP1, TIE1, TLR2, TLR4, TNNI3, VWF
Column: mmc5.xlsx-Table_S4-Gene
Caption: 95 pPCVs for 63 proteins associated with 72 variants (grouped in 73 variant-protein pairs, **Table S4**)  Table S4. In-cis extreme protein-level variant associations (pPCVs), related to Figure 3

Genes (60): ACY1, ADAMTS13, AFM, BCL6, C2, C3, C7, CD209, CD5L, CFHR5, COLEC12, CRELD1, CST2, CTSZ, CXCL6, DAPK2, DCTPP1, EFNB2, ENPP7, EPHA1, ERAP1, FAS, FCER2, FCN1, FCN3, FETUB, FGFR4, FN1, HGFAC, IDUA, IFNA10, IL18BP, IL1RN, IL33R, KNG1, LCN2, LILRB2, MMP7, PCSK9, PDCD1LG2, PPID, PPY, PROC, PRTN3, RET, SAA1, SCARF1, SELE, SELP, SEMA5A, SERPINA1, SERPINE1, SERPING1, SPINT1, SPP1, TIE1, TLR2, TLR4, TNNI3, VWF
Column: mmc5.xlsx-Table_S4-Protein
Caption: 95 pPCVs for 63 proteins associated with 72 variants (grouped in 73 variant-protein pairs, **Table S4**)  Table S4. In-cis extreme protein-level variant associations (pPCVs), related to Figure 3

Paper: PMC9903797
